Paper: PMC8085548
Gene lists read by software from the paper's tables and supplementary files (Rummagene). Names were converted to human gene symbols, whatever the organism studied; row order is not kept.

Column: Data_Sheet_1.docx-2-Ensembl_ID
Caption: was 42.7 (range 36.6–51.2) years with a median disease duration of 10.0 (6.6–15.2) years (**Supplementary Table 1**)  Click here for additional data file
Genes (73): A2ML1, ACSBG2, AKAP12, ANKRD22, ANO2, AZIN2, BACE2, BPI, CACNB4, CCL4, CCNA1, CDC42BPG, CHD5, CKAP2L, CR2, DDAH1, DOCK1, ECM1, FBXO2, FBXW10B, FMO2, FREM3, FREY1, GAL3ST1, HDC, HECTD2, HMCN1, HPGDS, IGF1, IGF2, KCNA2, KLHDC7A, KRT10, LDB2, LRP6, LRRC69, OR2I1, OR51B5, OR52H1, OTUD6A, P2RX6, PARD3B, PCDH1, PFDN4, PGAM2, PLA2G2C, PNMA6A, PNMA8B, PNMT, PPP1R11, PRB2, PROC, RAI14, RETN, RFPL1, RPL34, S100A12, S100A8, SFTPB, SH2D4A, SLC22A7, SLC27A2, SPIB, SPTBN4, SYCP2, TIPE3, TKTL1, TNIP3, TXLNB, XIRP2, ZNF607, ZNF704, ZNF730

Column: Data_Sheet_1.docx-2-Gene_symbol
Caption: was 42.7 (range 36.6–51.2) years with a median disease duration of 10.0 (6.6–15.2) years (**Supplementary Table 1**)  Click here for additional data file
Genes (79): A2ML1, ACSBG2, AKAP12, ANKRD22, ANO2, AZIN2, BACE2, BPI, CACNB4, CCL4, CCNA1, CDC42BPG, CFB, CHD5, CKAP2L, CR2, DDAH1, DOCK1, DTX2, ECM1, FBXO2, FBXW10B, FMO2, FREM3, FREY1, GAL3ST1, HDC, HECTD2, HMCN1, HPGDS, IGF1, IGF2, KCNA2, KLHDC7A, KRT10, LDB2, LILRA2, LILRB2, LRP6, LRRC69, MED16, OR2I1, OR51B5, OR52H1, OTUD6A, P2RX6, PARD3B, PCDH1, PFDN4, PGAM2, PLA2G2C, PNMA6A, PNMA8B, PNMT, PPP1R11, PRB2, PROC, RAI14, RETN, RFPL1, RPL34, S100A12, S100A8, SFTPB, SH2D4A, SLC22A7, SLC27A2, SPIB, SPTBN4, SYCP2, TIPE3, TKTL1, TNIP3, TNNT3, TXLNB, XIRP2, ZNF607, ZNF704, ZNF730
